Paper: PMC5887748
Source: Rummagene, which extracts columns of genes from supplementary tables. Genes are given as human symbols even where the study used another organism, and not in the table's order.

Column: CMJ-131-862.nxml--Tanner_genital_stage
Caption: **Table 3**  Reference intervals for serum steroid hormone concentrations during different Tanner stages among healthy male childrennG1G2G3G4G5PTanner genital stage
Genes (5): BAG6 C6orf47 GPANK1 OCA2 PRB3
